Gene lists read by software from the paper's tables and supplementary files (Rummagene). Names were converted to human gene symbols, whatever the organism studied; row order is not kept.

Genes (1724): A1BG A2M AADAC ABAT ABCA6 ABCB11 ABCB4 ABCC2 ABCC6 ABCG2 ABHD14B ABHD2 ACAA1 ACAA2 ACADM ACADSB ACADVL ACAT1 ACBD4 ACMSD ACOT13 ACOX1 ACOX2 ACP5 ACSF2 ACSL1 ACSL3 ACSL4 ACSL5 ACSL6 ACSM1 ACSM2A ACSM2B ACSM5 ACSS2 ACSS3 ACTA2 ACTB ACTG1 ACTN1 ACTN4 ACTR2 ACTR3 ADA2 ADAM10 ADAM15 ADAM9 ADAMTS1 ADAMTS2 ADAR ADGRE5 ADGRG1 ADH1A ADH1B ADH1C ADH4 ADH6 ADI1 AEBP1 AFM AFP AGMO AGPAT2 AGR2 AGRN AGXT AGXT2 AHCY AHNAK AHSG AKR1B10 AKR1C2 AKR1C3 AKR1C4 AKR1D1 AKR7A3 ALAD ALAS1 ALB ALCAM ALDH1A1 ALDH1B1 ALDH1L1 ALDH2 ALDH3A2 ALDH4A1 ALDH5A1 ALDH6A1 ALDH7A1 ALDH8A1 ALDOA ALDOB ALPL ALYREF AMACR AMBP AMDHD1 ANAPC11 ANG ANGPTL3 ANGPTL4 ANO1 ANP32B ANXA1 ANXA11 ANXA13 ANXA2 ANXA4 ANXA5 ANXA6 ANXA9 AOX1 APCS APEX1 APH1A APLNR APOA1 APOA2 APOA5 APOB APOC1 APOC3 APOE APOF APOH APOL1 APOL3 APOL6 APOM APP AQP1 AQP9 AR ARF4 ARFGAP1 ARG1 ARHGDIB ARHGEF2 ARID3A ARL4C ARPC1B ARPC2 ARPC3 ARPC4 ARRDC2 ARSL ASAH1 ASGR1 ASGR2 ASL ASPDH ASPH ASPSCR1 ASS1 ATF4 ATIC ATN1 ATOX1 ATP1A1 ATP1B1 ATP1B3 ATP2A2 ATP2B4 ATP5F1C ATP5F1D ATP5F1E ATP5MC1 ATP5MC2 ATP5ME ATP5MF ATP5MK ATP5PD ATP6V0E2 ATXN7L3B AUP1 AVPR1A AZGP1 B2M B3GNT3 B4GALT5 BAAT BACE2 BAG6 BAMBI BAX BAZ2A BCAM BCAP31 BDH1 BEX3 BGN BHLHE40 BHMT BHMT2 BICC1 BIRC3 BIRC5 BLVRB BOK BOP1 BPHL BPIFB2 BSG BST2 BTBD2 BTD BTF3 BTG1 C19orf53 C1QA C1QB C1QC C1QTNF1 C1QTNF3 C1R C1RL C1S C3 C4A C4B C4BPA C4BPB C5 C6 C7 C8A C8B C8G C9 CA12 CA9 CACFD1 CACYBP CADM1 CALD1 CALM2 CALR CALU CANX CAP1 CAPG CAPN1 CAPN2 CAPNS1 CAPRIN1 CAPZA1 CAT CAVIN1 CBR1 CBX3 CCDC80 CCL16 CCL19 CCL20 CCL21 CCL5 CCN1 CCN2 CCNB1 CCNI CCT2 CCT3 CCT4 CCT5 CCT6A CCT7 CD14 CD151 CD163 CD24 CD4 CD44 CD47 CD53 CD59 CD63 CD74 CD81 CD93 CDC20 CDC25B CDC42 CDC42EP1 CDH1 CDHR2 CDHR5 CDK16 CDK4 CDK5RAP3 CDO1 CEBPA CENPF CENPX CES1 CES2 CFH CFHR1 CFHR3 CFHR4 CFHR5 CFI CFL1 CFTR CGNL1 CHCHD10 CHCHD2 CHD3 CHD4 CHI3L1 CHIT1 CHMP4B CHPT1 CHST13 CKAP4 CLDN1 CLDN2 CLDN4 CLIC1 CLSTN1 CLTA CLTC CLU CMBL CNOT11 COA3 COBLL1 COL14A1 COL15A1 COL18A1 COL1A1 COL1A2 COL27A1 COL2A1 COL3A1 COL4A1 COL4A2 COL5A1 COL5A2 COL5A3 COL6A1 COL6A2 COL6A3 COL7A1 COLEC11 COLGALT1 COPA COPB1 COPE COPZ1 COQ8A CORO1A CORO1C COTL1 COX4I1 COX5B COX6B1 COX6C COX7C COXFA4L2 CP CPB2 CPD CPM CPN2 CPNE1 CPS1 CPSF1 CREB3L1 CREB3L3 CREG1 CRISPLD2 CRLS1 CRP CRTAC1 CRYL1 CRYZ CS CSE1L CSF1 CSF1R CSNK1D CSNK2B CSTB CTH CTSB CTSC CTSF CTSK CTSO CTSS CTTN CUTA CUX2 CXCL1 CXCL10 CXCL12 CXCL16 CXCL5 CXCL8 CXCL9 CXCR4 CXXC5 CYB5A CYBA CYBB CYC1 CYP17A1 CYP1A1 CYP1A2 CYP1B1 CYP27A1 CYP2A6 CYP2A7 CYP2B6 CYP2C8 CYP2C9 CYP2D6 CYP2E1 CYP2J2 CYP3A4 CYP3A5 CYP4A11 CYP4A22 CYP4F11 CYP4F2 CYP4F3 CYP4V2 CYP7A1 CYP8B1 DAB2 DAO DAZAP1 DBI DBN1 DBNDD1 DCAF11 DCDC2 DCN DCXR DDAH2 DDOST DDR1 DDX39A DDX3X DECR1 DEK DEPP1 DHODH DHRS1 DHRS2 DHRS3 DHTKD1 DHX9 DIO1 DKK1 DLK1 DMGDH DMKN DNAJB1 DNAJC10 DNMT1 DPM2 DPP4 DPYS DSG2 DSP DSTN DUOX2 DUOXA2 DUSP1 DUSP9 DYNC1H1 DYNC2I2 DYNLRB1 EBP ECH1 ECHDC2 ECHDC3 ECHS1 ECI1 ECI2 EDF1 EEF1A1 EEF1B2 EEF1D EEF2 EFEMP1 EFHD2 EFNA1 EFTUD2 EGLN3 EGR1 EHD2 EHHADH EHMT2 EIF1 EIF2AK1 EIF2S3 EIF3B EIF3D EIF3E EIF3F EIF3G EIF3H EIF3K EIF4A2 EIF4B EIF4G2 EIF5A EIF6 ELF3 ELN ELOB EMILIN1 EMP1 ENAH ENG ENO1 ENO3 ENPEP ENPP2 ENSA ENTPD5 EPAS1 EPB41L2 EPCAM EPHX1 EPHX2 EPRS1 EPS8L2 ERBB3 ERG28 ERGIC3 ERO1A ETFB ETFDH ETNK2 ETNPPL ETS1 ETS2 ETV4 EWSR1 EXT1 EZR F10 F11 F12 F13B F2 F5 F7 F9 FABP4 FAH FAM50A FAM8A1 FAU FAXDC2 FBL FBLIM1 FBLN1 FBLN2 FBLN5 FBN1 FBP1 FBXO2 FBXO31 FCER1G FCGR3A FDPS FETUB FGA FGB FGFR2 FGFR3 FGFR4 FGG FGGY FGL1 FKBP10 FKBP11 FKBP1A FKBP4 FKBP8 FLNA FLOT1 FLOT2 FMO3 FMO5 FN1 FNDC3B FNDC5 FOS FOSB FOXA3 FRAS1 FSCN1 FSTL1 FSTL3 FTCD FTH1 FUCA1 FUOM FURIN FUS FXYD2 FXYD5 G6PC1 G6PD GABARAPL1 GADD45A GADD45B GADD45G GADD45GIP1 GAL3ST1 GALK1 GAMT GAPDH GAS6 GATM GBA3 GBP1 GBP2 GBP4 GBP5 GC GCAT GCDH GCGR GCLC GCNT3 GDA GDF15 GFPT1 GFRA1 GGCX GGT1 GGT5 GHR GIPC1 GJA1 GJB1 GLO1 GLS GLUL GLYAT GLYATL1 GLYCTK GMNN GNAS GNB1 GNMT GNS GOLM1 GOT1 GOT2 GPAA1 GPAM GPC1 GPC3 GPD1 GPI GPLD1 GPNMB GPS1 GPT GPT2 GPX3 GRAMD1A GRHPR GRN GSN GSR GSTA1 GSTA2 GSTK1 GSTM1 GSTO1 GSTP1 GSTZ1 GTF3A GYS2 H1-10 H1-2 H2AX H2AZ1 H3-3B H6PD HAAO HABP2 HADH HAGH HAMP HAO1 HAO2 HBB HCLS1 HDAC7 HDGF HEG1 HGD HGFAC HIBADH HIF1A HJV HKDC1 HLA-A HLA-B HLA-C HLA-DMA HLA-DMB HLA-DOA HLA-DPA1 HLA-DPB1 HLA-DQA1 HLA-DQA2 HLA-DQB1 HLA-DRA HLA-DRB1 HLA-DRB5 HLA-E HLA-F HLF HM13 HMGA1 HMGB2 HMGCL HMGCS1 HMGCS2 HMOX1 HNF1B HNF4A HNRNPA0 HNRNPA1 HNRNPA2B1 HNRNPA3 HNRNPC HNRNPDL HNRNPH1 HNRNPK HNRNPL HNRNPM HNRNPU HNRNPUL1 HP HPD HPGD HPN HPR HPX HRG HSD11B1 HSD17B13 HSD17B4 HSD17B6 HSD17B8 HSDL2 HSF1 HSP90AA1 HSP90AB1 HSP90B1 HSPA1A HSPA5 HSPA8 HSPB1 HSPB6 HSPD1 HSPE1 HSPG2 HTRA1 HUWE1 HYAL1 HYOU1 IARS1 ICAM1 IDH1 IER3 IFI16 IFI27 IFIT1 IFITM1 IFNGR2 IGF2BP1 IGF2R IGFALS IGFBP1 IGFBP2 IGFBP3 IGFBP4 IGFBP5 IGFBP7 IGFN1 IGLL5 IGSF8 IL13RA1 IL2RG IL32 IL4R IL6ST ILF2 ILF3 ILRUN IMPDH2 INF2 INHBE INSIG1 IPO5 IQGAP1 IQGAP2 IRF1 IRF2BP1 IRF2BP2 IRS1 ISLR ISYNA1 ITGA3 ITGA5 ITGAV ITGB1 ITGB2 ITGB4 ITGB5 ITIH1 ITIH3 ITIH5 ITM2C ITPA ITPR2 ITPR3 IVD IVNS1ABP JAG1 JCHAIN JPT1 JPT2 JTB JUNB JUND JUP KAT2A KCNJ8 KDELR1 KHK KHSRP KIAA0930 KIF12 KLC4 KLF15 KLF9 KLHDC3 KLHL5 KLKB1 KNG1 KPNA2 KPNB1 KRT18 KRT19 KRT23 KRT7 KRT8 LAD1 LAMA5 LAMB1 LAMC1 LAMC2 LAMC3 LAMP2 LAMTOR4 LAP3 LAPTM4B LAPTM5 LASP1 LBH LBP LBR LCAT LCN2 LCP1 LDHA LDHB LDHD LEAP2 LECT2 LEPR LGALS1 LGALS14 LGALS3 LGALS3BP LGALS9 LGMN LIMK2 LIPC LLGL2 LMNA LMNB2 LOC102723407 LONP2 LOXL4 LPCAT1 LPGAT1 LPIN2 LRG1 LRP10 LRPPRC LRRC32 LRRC59 LSM14A LSM4 LSP1 LSR LTBP1 LTBP2 LTBP3 LTBP4 LUM LY6E LYZ MACROH2A1 MACROH2A2 MAF1 MAGED1 MAGED2 MAL2 MAOA MAOB MAP2K2 MAP4K4 MAPK13 MAPRE1 MARCKS MARCKSL1 MASP1 MASP2 MAT1A MAVS MBL2 MBNL3 MCAM MCL1 MCM2 MCM3 MCM4 MCM5 MCM6 MCM7 MCRIP1 MDK MEST MFAP4 MFSD2A MGLL MGP MGST1 MGST2 MID1IP1 MIDN MIF MIMS2 MKI67 MKKS MLXIPL MME MMP11 MMP14 MMP2 MMP7 MMP9 MMUT MOB1A MOGAT2 MPC1 MPDZ MPEG1 MPST MPZL1 MRC2 MRPL24 MRPL41 MS4A6A MSC MSMO1 MSN MSRB1 MST1 MT1E MT1F MT1G MT1H MT1M MT1X MT2A MTCH1 MTHFD1 MTTP MUC1 MUC13 MUC5AC MUC5B MUC6 MVD MVP MYADM MYBL2 MYH11 MYH9 MYL9 MYLK MYO1B MYO1C MYRF MYRIP MZT2A MZT2B NACA NADK2 NAGS NAMPT NAP1L1 NASP NCAPD2 NCK2 NCKAP1L NCOA7 NCOR2 NDRG1 NDRG2 NDUFA11 NDUFB11 NDUFB7 NDUFB9 NDUFS5 NDUFS6 NELFCD NELFE NES NEU1 NHERF1 NHERF2 NHSL3 NIBAN2 NID1 NME1 NME4 NNMT NNT NONO NOP53 NOP56 NOTCH2 NOTCH3 NOTUM NPC2 NPM1 NQO1 NR1I3 NRBP1 NREP NRP1 NT5DC2 NTS NUCKS1 NUCLEOLIN NUP210 OAF OAZ1 OGDHL OLFM2 OLFML2B OR2I1 ORM1 ORM2 ORMDL3 OSGIN1 OSMR OTC PA2G4 PABPC1 PABPC4 PABPN1 PACS1 PAFAH1B3 PAGE4 PAH PAK4 PALLD PARP1 PARP14 PBLD PC PCBD1 PCBP2 PCCB PCK1 PCK2 PCNA PCSK6 PCYOX1 PCYT2 PDCD5 PDGFRB PDIA3 PDIA6 PDK4 PDLIM1 PDZK1 PDZK1IP1 PEA15 PEBP1 PECAM1 PECR PEG10 PEMT PERP PES1 PFDN5 PFDN6 PFKFB3 PFKP PFN1 PGC PGD PGK1 PGLYRP2 PGM1 PGRMC1 PHB1 PHC2 PHPT1 PHYH PIGR PIH1D1 PIK3R1 PIPOX PKLR PKM PKN1 PLA2G2A PLAAT4 PLAU PLBD2 PLEC PLEK PLEKHB1 PLEKHB2 PLEKHJ1 PLEKHO1 PLG PLIN4 PLOD2 PLP2 PLPP2 PLPP3 PLTP PLVAP PLXNB1 PLXND1 PMEL PMEPA1 POGZ PON1 PON2 PON3 POR POSTN PPARA PPIA PPM1G PPP1CC PPP1R14B PPP1R16A PPP1R18 PPP1R3G PPP2R1A PPT1 PQBP1 PRAP1 PRDX1 PRDX5 PREB PRELP PRG4 PRKCSH PRKDC PRMT1 PRNP PROC PRODH2 PROS1 PRPF6 PRRC2A PRRC2C PRXL2A PSAP PSMB3 PSMB4 PSMB8 PSMB9 PSMC5 PSMD2 PSMD4 PTBP1 PTBP3 PTGDS PTGES2 PTGES3 PTGFRN PTGR1 PTMA PTMS PTOV1 PTP4A2 PTPRC PTTG1 PUF60 PXMP2 PYCR1 PYGB PYGO2 QDPR QPRT QSOX1 RAB10 RAB17 RAC1 RAC2 RACK1 RAD21 RALY RAMP1 RAN RANGAP1 RAP1GAP RARRES2 RASSF7 RBBP4 RBBP7 RBCK1 RBM3 RBM39 RBM42 RBMX RBP4 RBP5 RCAN1 RCC2 RCN1 RDH16 RECQL4 REEP6 REG3A RELN RETSAT RGN RGS1 RGS2 RHBG RHOA RHOB RIDA RNASE1 RNF187 RNF213 RNF43 ROBO1 ROMO1 RORC RPL10 RPL10A RPL11 RPL12 RPL13 RPL13A RPL14 RPL15 RPL18 RPL18A RPL19 RPL21 RPL22 RPL22L1 RPL23 RPL23A RPL24 RPL26 RPL27 RPL27A RPL28 RPL29 RPL3 RPL30 RPL31 RPL32 RPL34 RPL35 RPL35A RPL36 RPL36A RPL37 RPL37A RPL38 RPL39 RPL4 RPL41 RPL5 RPL6 RPL7 RPL7A RPL8 RPL9 RPLP0 RPLP1 RPLP2 RPN2 RPS10 RPS11 RPS12 RPS13 RPS14 RPS15 RPS15A RPS16 RPS17 RPS18 RPS19 RPS2 RPS20 RPS21 RPS23 RPS24 RPS25 RPS26 RPS27 RPS27A RPS28 RPS29 RPS3 RPS3A RPS4X RPS5 RPS6 RPS6KA3 RPS7 RPS8 RPS9 RPSA RRM2 RTKN RTP3 RUVBL2 S100A10 S100A11 S100A13 S100A14 S100A16 S100A4 S100A6 S100A9 S100P SAA1 SAA2 SAA2-SAA4 SAA4 SACK1H SAE1 SAMHD1 SAR1B SARDH SAT2 SC5D SCAMP3 SCP2 SCPEP1 SCRIB SDC1 SDC2 SDC3 SDCBP SDS SEC14L2 SEC61A1 SEL1L SEL1L3 SELENBP1 SELENOM SELENON SELENOP SELENOW SEM1 SEPTIN4 SEPTIN9 SERF2 SERPINA10 SERPINA11 SERPINA4 SERPINA6 SERPINA7 SERPINC1 SERPIND1 SERPINE1 SERPINE2 SERPINF1 SERPINF2 SERPING1 SERPINH1 SET SF3A2 SF3B4 SFN SFPQ SFRP5 SGK1 SH3BGRL3 SHC1 SHMT1 SIPA1L2 SIRPA SLC10A1 SLC12A2 SLC13A3 SLC13A5 SLC16A1 SLC16A11 SLC16A2 SLC16A3 SLC17A4 SLC17A9 SLC1A1 SLC1A2 SLC1A5 SLC22A1 SLC22A7 SLC23A2 SLC25A13 SLC25A25 SLC25A39 SLC25A42 SLC25A47 SLC25A6 SLC27A2 SLC27A5 SLC28A1 SLC29A4 SLC2A2 SLC2A4RG SLC34A2 SLC35B2 SLC35C1 SLC38A1 SLC38A2 SLC38A3 SLC38A4 SLC39A1 SLC39A14 SLC39A5 SLC39A7 SLC40A1 SLC44A2 SLC46A3 SLC47A1 SLC51A SLC5A6 SLC66A2 SLC67A1 SLC6A1 SLC6A12 SLC6A2 SLC6A6 SLC6A8 SLC75A1 SLC7A2 SLCO1B1 SLCO1B3 SLCO2B1 SMARCA4 SMG5 SMIM14 SMOC1 SMYD2 SNORC SNRNP200 SNRNP70 SNRPA SNRPB SNRPC SNRPD2 SNRPD3 SNRPE SNRPF SNRPN SNU13 SOCS3 SOD1 SOD2 SOD3 SORD SORL1 SOX12 SOX4 SOX9 SPARC SPARCL1 SPATS2L SPHK1 SPINK1 SPINT1 SPINT2 SPON2 SPP1 SPP2 SQLE SQSTM1 SRC SRD5A1 SREBF2 SRGN SRRT SRSF11 SRSF3 SSNA1 SSR1 SSR2 SSR4 SSRP1 ST14 ST3GAL1 ST6GAL1 STAB1 STARD10 STAT1 STEAP3 STEAP4 STIP1 STMN1 STOM STS STT3A SUB1 SUCLG2 SULF1 SULF2 SULT1A1 SULT2A1 SUMO2 SUN2 SUPT5H SYMPK SYNGR2 SYT8 TACC3 TAF1D TAGLN TAGLN2 TAP1 TAPBP TAT TBCA TBX3 TCF3 TCIRG1 TCOF1 TCP1 TDO2 TECR TESC TF TFPI TFR2 TFRC TGFB1 TGM2 THBS1 THBS2 THRSP THY1 TIMM13 TIMM50 TIMP1 TIMP2 TK1 TKFC TKT TLCD4 TLE5 TLN1 TM4SF1 TM7SF2 TMA7 TMBIM6 TMC4 TMC5 TMC6 TMED3 TMEM106C TMEM132A TMEM141 TMEM147 TMEM14C TMEM176A TMEM176B TMEM205 TMEM258 TMEM45A TMEM97 TMPO TMPRSS6 TMSB10 TMSB4X TMT1A TNC TNFAIP2 TNFRSF21 TNRC18 TNS1 TOB1 TOMM20 TOMM40 TOMM7 TOP1MT TOP2A TP53INP1 TPD52 TPD52L2 TPI1 TPM1 TPM2 TPM3 TPM4 TPRN TPT1 TPX2 TRAM1 TRIB3 TRIM24 TRIM28 TRIR TRMT112 TRNP1 TSC22D3 TSKU TSPAN13 TSPAN15 TSPAN3 TSPAN8 TST TTC38 TTC39C TTLL4 TTPA TTR TTYH3 TUBA1A TUBA1B TUBA1C TUBB TUBB4B TXN TXNIP TXNRD1 TYMP TYROBP U2AF2 UBA2 UBA52 UBALD2 UBAP2L UBD UBE2C UBE2M UBE2Z UCP2 UGDH UGGT1 UGP2 UGT1A1 UGT1A4 UGT2B10 UGT2B15 UGT2B4 UGT2B7 UPB1 UQCRB UQCRH UQCRQ URM1 UROC1 USH1C UTRN VASP VAT1 VCAM1 VCAN VCL VEGFA VIL1 VIM VMP1 VNN1 VNN2 VPS28 VTN VWA1 VWF WARS1 WDR1 WDR72 WIPF1 WNK1 WNK2 XDH XPOT XRCC6 YBX1 YBX3 YWHAB YWHAE YWHAH YWHAQ YWHAZ ZFP36 ZMIZ1 ZNF444 ZNF664 ZNHIT1 ZYX
Column: Table1.xlsx-S4_TCGA_Cluster_MarkerGenes-Table_S4_Changes_of_gene_expression_among_clusters_in_the_TCGA_cohort

Genes (501): A2M AADAC ABAT ABCB4 ACAA1 ACAA2 ACAT1 ACSL1 ACSL4 ACSL5 ACSM2A ACSM2B ACSM5 ACTB ACTG1 ADH1A ADH1B ADH1C ADH4 ADH6 ADI1 AEBP1 AFM AFP AGPAT2 AGR2 AGRN AGXT AKR1D1 ALAS1 ALB ALDH1A1 ALDH1L1 ALDH2 ALDH4A1 ALDH6A1 ALDOA ALDOB AMBP ANG ANGPTL3 ANXA2 ANXA4 ANXA5 AOX1 APOA1 APOA5 APOC1 APOC3 APOE APOF APOH APP AQP1 AQP9 ARG1 ARHGDIB ARPC1B ASPH ASS1 ATP1A1 ATP1B1 ATP5MC2 ATP6V0E2 AZGP1 B2M BAAT BACE2 BCAM BGN BHMT BHMT2 BIRC3 C1QA C1QB C1QC C1R C1S C3 C4B C4BPA C6 C7 C8A C8B C9 CBR1 CCDC80 CCL16 CCL21 CCT3 CD14 CD24 CD44 CD74 CDHR5 CDO1 CES1 CES2 CFH CFHR1 CFHR3 CFHR5 CFI CKAP4 CLDN2 CLIC1 CMBL COL1A1 COL1A2 COL2A1 COL3A1 COL4A1 COL4A2 COL5A1 COL6A1 COL6A2 COL6A3 COTL1 COX6B1 CP CPB2 CPD CPN2 CPS1 CRP CTH CTSC CTSK CTSS CXCL10 CXCL12 CXCL9 CYB5A CYP1A1 CYP1A2 CYP27A1 CYP2A6 CYP2A7 CYP2B6 CYP2C8 CYP2C9 CYP2D6 CYP2E1 CYP3A4 CYP3A5 CYP4A11 CYP4F2 CYP7A1 CYP8B1 DCN DCXR DLK1 DMGDH DPYS DUOX2 DUSP9 ECHS1 EEF1B2 EFEMP1 EHHADH EIF3E ELF3 ENG ENO1 ENTPD5 EPCAM EPHX1 ETNK2 ETNPPL F10 F12 F13B F9 FBL FBLN1 FBLN2 FBP1 FCGR3A FETUB FGA FGB FGFR3 FGFR4 FGG FGL1 FLNA FMO3 FOS FTCD FXYD2 G6PC1 G6PD GAPDH GATM GBP5 GC GDF15 GLUL GLYAT GLYATL1 GLYCTK GNMT GOLM1 GPC3 GPNMB GPT GPT2 GPX3 GRHPR GSTA1 GSTA2 GSTM1 GSTP1 HAAO HAGH HAMP HAO1 HGD HIF1A HJV HLA-A HLA-B HLA-C HLA-DPA1 HLA-DPB1 HLA-DQA1 HLA-DQB1 HLA-DRA HLA-DRB1 HLA-DRB5 HLF HMGA1 HMGCS2 HNRNPA1 HP HPD HPR HPX HRG HSD11B1 HSD17B13 HSD17B4 HSD17B6 HSPB1 ICAM1 IFI27 IGFBP1 IGFBP2 IGFBP3 IGFBP4 IGFBP5 IGFBP7 IL32 IMPDH2 INSIG1 ITGA3 ITGA5 ITGB2 ITIH1 ITIH5 KNG1 KRT18 KRT19 KRT7 KRT8 LAMB1 LAPTM4B LAPTM5 LBP LCN2 LCP1 LEPR LGALS3BP LUM LYZ MARCKS MASP2 MAT1A MCM7 MDK MGST1 MLXIPL MME MMP14 MMP2 MSMO1 MSN MST1 MT1G MT1X MT2A MTHFD1 MUC13 MUC5B MUC6 MYL9 NACA NAMPT NAP1L1 NDRG1 NNMT NOP53 NOTUM NPM1 NQO1 NTS OR2I1 ORM1 OSGIN1 PABPC1 PAGE4 PAH PCK1 PCK2 PDK4 PEBP1 PEG10 PGC PGRMC1 PIGR PIPOX PKM PKN1 PLA2G2A PLG PMEL PON1 POR PRAP1 PRG4 PROC PTGDS QSOX1 RACK1 RBP4 RDH16 REEP6 REG3A RHBG RHOB RIDA RPL10 RPL10A RPL11 RPL12 RPL13 RPL13A RPL14 RPL15 RPL18 RPL18A RPL19 RPL23 RPL23A RPL24 RPL26 RPL27 RPL27A RPL28 RPL29 RPL3 RPL30 RPL31 RPL32 RPL34 RPL35 RPL35A RPL36 RPL37 RPL37A RPL38 RPL4 RPL5 RPL6 RPL7 RPL7A RPL8 RPL9 RPLP0 RPLP1 RPLP2 RPS10 RPS11 RPS12 RPS13 RPS14 RPS15 RPS15A RPS16 RPS17 RPS18 RPS19 RPS2 RPS20 RPS21 RPS23 RPS24 RPS25 RPS27 RPS27A RPS28 RPS29 RPS3 RPS3A RPS4X RPS5 RPS6 RPS7 RPS8 RPS9 RPSA S100A11 S100A6 S100P SAA1 SAA2 SAA2-SAA4 SC5D SCP2 SDS SEC14L2 SEL1L3 SELENBP1 SELENOP SEPTIN4 SERPINA10 SERPINA11 SERPINA4 SERPINC1 SERPIND1 SERPING1 SERPINH1 SHMT1 SLC10A1 SLC13A3 SLC13A5 SLC1A2 SLC22A1 SLC25A47 SLC25A6 SLC27A2 SLC27A5 SLC2A2 SLC38A4 SLCO2B1 SNRPB SNRPD2 SOD1 SOD2 SORD SPARC SPARCL1 SPINK1 SPINT1 SPP1 STARD10 STAT1 STMN1 SULT2A1 TAGLN2 TAP1 TAT TBX3 TDO2 TFR2 TGM2 THBS1 THBS2 THRSP TIMP1 TIMP2 TKFC TKT TM4SF1 TM7SF2 TMEM141 TMSB10 TMSB4X TMT1A TNC TPM4 TRIM28 TSKU TST TTR TUBB UBA52 UBD UGP2 UGT1A4 UGT2B10 UGT2B15 UGT2B4 UGT2B7 UPB1 VCAN VIM VNN1 WARS1 YWHAZ
Column: Table1.xlsx-S8_ClusterMarkerGenes_521-Table_S8_Cluster-specific_marker_genes_identified_in_the_TCGA_cohort

Genes (26): ACSM5 ADH1C ADH4 ALDH1L1 ALDH6A1 BHMT C8A CCT3 CFHR3 CYP1A2 CYP2C9 DMGDH EHHADH FTCD G6PD HMGCS2 HPX HRG HSD17B13 PAH PCK2 PON1 RPL30 SERPINA10 SLC2A2 UPB1
Column: Table1.xlsx-S9_Prognosis_Models_Variables-Table_S9_Covariables_included_in_the_seven_prognostic_models

Genes (22): ADH1A ADH4 ALDH1L1 BHMT C7 CCT3 CYP4A11 DCXR ENG FTCD G6PD GRHPR HMGCS2 LAPTM4B MCM7 NDRG1 PCK2 PON1 RPS21 SNRPB SPP1 UPB1
Column: Table1.xlsx-S9_Prognosis_Models_Variables-Unnamed_1

Genes (10): ADH4 ALDH1L1 CCT3 ENG FTCD LAPTM4B PCK2 PON1 RPS21 UPB1
Column: Table1.xlsx-S9_Prognosis_Models_Variables-Unnamed_2

Genes (10): ADH4 CCT3 CFHR3 ENG FTCD G6PD LAPTM4B PCK2 PON1 SERPINA10
Column: Table1.xlsx-S9_Prognosis_Models_Variables-Unnamed_3

Genes (8): ADH4 ALDH1L1 CFHR3 FTCD G6PD PCK2 PON1 SERPINA10
Column: Table1.xlsx-S9_Prognosis_Models_Variables-Unnamed_4; Table1.xlsx-S9_Prognosis_Models_Variables-Unnamed_5

Paper: PMC11628386
